Paper: PMC8102483 (part 2 of 9)
Gene lists read by software from the paper's tables and supplementary files (Rummagene). Names were converted to human gene symbols, whatever the organism studied; row order is not kept.

Column: 41419_2021_3724_MOESM8_ESM.xlsx-End_Lym_CtrlPsor_DEG_SigUpGene-Unnamed_0
Caption: chart in (Fig. 3D) and all differential expression data was listed in (SI Table **4**)  Supplementary table 4
Genes (32): STAB1, SLC27A3, KRT16, MMP16, GBP2, S100A2, CD74, S100A9, CALML5, EMILIN1, KRT14, LRCOL1, NOX4, KRT6A, S100A7, H1-2, TMOD2, TYMP, EMID1, C1R, SPARC, EPHB1, GRPEL2, ADGRL4, NRXN3, MSR1, KRT6B, PARP9, NICOL1, KRT17, S100A8, ADGRG3

Column: 41419_2021_3724_MOESM8_ESM.xlsx-EpD_Basal1_CtrlPsor_DEG_SigDown-Unnamed_0
Caption: chart in (Fig. 3D) and all differential expression data was listed in (SI Table **4**)  Supplementary table 4
Genes (434): BASP1, MAPKBP1, PCSK5, SRPK2, EGLN3, CNST, GNG12, ABTB2, TNFAIP3, ADRB2, NRXN3, MBNL1, CRYAB, PRNP, IL1RN, COBLL1, C1orf116, HRH1, FUT8, SMG1, RPF2, ATP2B4, BDKRB1, SLC9A1, PTGER4, SERPINB8, DNAJB14, NUMB, CREBRF, TMEM128, AQP3, ARL8A, SLPI, EDIL3, ZSCAN18, SDCBP2, SERTAD2, KCNG2, ZNF677, TSC22D2, FHL1, TAF7, SP4, MYBPC1, MET, ITGBL1, ARHGAP31, ARL13B, TUBB2A, GOLGA4, TMEM116, NPIPB4, RPS28, MIPOL1, ATXN2L, SACK1B, MED30, SMAD3, ZEB1, WWC2, NUDCD1, NPR3, BCL2, FAM91A1, C3orf52, NEDD9, SRSF12, TCEAL3, GABRG3, SLC25A44, ETS1, EFEMP1, CRYBG3, ATG101, DPH5, SLC10A6, GADD45A, BTAF1, AMD1, ADAMTS17, AHDC1, CYLD, ISOC1, BRAF, CCL27, HCAR3, GNAI1, ARRDC4, MAP2K3, DLG2, TMEM40, RALGAPA1, NR4A2, NBPF9, COL6A2, PRKCI, BGN, LHFPL6, ARHGEF35, CLDN1, COBL, LRRFIP2, USP32, EFCAB13, CPEB3, KHDRBS3, RB1CC1, ZBTB5, ERRFI1, NR6A1, AFDN, GRM7, RBM15, PDE4DIP, TNNT1, ADGRE2, DENND2C, HAT1, RAB11FIP3, GEM, ARID5B, MT1X, DUSP6, DNAJB9, ZFC3H1, WDR26, NAV3, HIP1, LAMTOR3, LMTK1, VSIG8, CAV1, RAB11FIP5, LIFR, CRY2, SH3RF1, ANKRD22, B4GALT6, OSBPL9, MYC, LMTK2, QRICH2, CD55, TRNP1, UST, SERPINB7, MYOM1, RAPGEFL1, FGFBP1, PRKCD, NFKBIA, KDSR, NEDD4L, BACH2, SNRK, NXT1, PPRC1, CASP3, XYLT1, PCDH7, PJA1, RNF144B, BCAS4, ANXA3, TEAD1, HBS1L, ZNF57, BTG1, IGFBP5, BMAL1, TOPORS, CRISPLD2, LRRC8B, PEAK1, CDIN1, DENND4A, SH3YL1, GNA13, USP38, DRAP1, TNFRSF18, SPAG9, PHLDB2, DLGAP4, DST, EFNB2, SLC35F2, BAG5, EDA, ANO6, IGFBP3, GATM, CYSTM1, ZDHHC14, NR1D1, NRIP1, GPAT3, LYAR, FAM107B, SPTLC2, MAP1LC3B, FHL2, CDKN1A, SLC25A4, BMP4, RIPK2, CHIC2, PNRC1, ANKRD33B, TICAM1, TMEM108, RPS6KA3, SERPINB2, AR, RLF, CCL2, MYO10, MAFF, ZBTB21, PMEPA1, PNPLA8, IRS1, DDX21, KLK5, NUP210L, CSRNP1, ERC1, FAS, WFDC5, PEA15, LYST, ATF3, DDX5, NFKB2, TLE1, B4GALNT3, DDX24, SOX5, CCND1, EIF4A2, DUSP10, MARCHF3, KCTD5, ACKR3, MAST2, FHOD3, KRT31, RGS16, ITPR1, ZFP36L2, IL6R, CCN1, MYADM, TIPARP, DEAF1, AJUBA, ASAP2, PTGS2, MTSS2, PELI2, LYRM1, HIVEP2, PDGFC, ARL4C, SELENOM, CYP3A5, MYSM1, ALCAM, VWA5A, MAP3K8, NRARP, ZNF335, ZBTB10, WDR43, UBR4, SERPINB5, PANX1, PPP1R15B, RPUSD4, MAP4K5, FRAS1, ADAMTSL3, EPHA2, RASAL2, PTPRM, HNRNPH3, CFAP161, GABPB1, MLXIP, TES, BCL10, MED13, PLA2G4A, KDM6B, SBDS, APOE, ATP11C, PPP1R14C, EFNA2, HECTD1, CBX4, NBPF14, UBXN8, NTRK2, OSER1, CRIP1, CSGALNACT2, NFATC1, TAF13, FOSB, KLHDC1, CFAP68, KRCC1, ETFDH, LGALS7, DMKN, ERO1B, LGALS3, ADCY2, FER, ARID3B, STXBP6, TGIF2, ELOVL7, PHYHIP, TRPV3, IQCN, ATP13A3, AREG, KLC3, TSPYL2, UTP4, TNFRSF12A, EPB41L3, XBP1, PCGF5, RRAGC, PMP22, TGFBI, SDE2, BMP2, GNB1, SLMAP, IQCE, ITGAV, IPO7, ERBB4, POSTN, SLC9C1, HACD3, RAB21, PPP2R5A, MARK4, DAPP1, SNX31, AMOTL1, H1-0, DIP2B, TIAM1, MOSMO, LDAF1, SEC23B, CYTH3, ZNF331, DUSP7, MAFG, TRMT9B, ALDH3A2, MMP28, SLIT2, MLF1, AMOTL2, PTP4A1, EIF1B, LAMC2, RNF24, CDKL1, PAMR1, NFAT5, PRDM10, EGR2, ADAMTS1, AP1S2, BDH2, ARL4A, SEC24A, SAMD4A, DLX5, STX11, CCDC200, CRY1, ADAM9, TBC1D15, MBIP, TIMP3, AHCYL1, NPIPB5, SELENOK, TRIB1, AMPD3, ANKDD1A, HCAR2, NFKB1, TTC14, NR4A3, ARHGEF28, GPNMB, LSMEM1, GSKIP, MRNIP, ABCA12, ADNP2, PHLPP2, C5AR1, HDAC5, TLE4, KLK11, B3GNT5, KPNA6, CPEB2, LGALSL, SPON2, CCSER1, ARHGAP17, SNCA, PDE4B, STK40, TTC33, GDPD2, IGF2BP2, COXFA4L2, HMGA1, BCAR3, EXPH5

Column: 41419_2021_3724_MOESM8_ESM.xlsx-EpD_Basal1_CtrlPsor_DEG_SigUpGe-Unnamed_0
Caption: chart in (Fig. 3D) and all differential expression data was listed in (SI Table **4**)  Supplementary table 4
Genes (529): ANKRD13D, NOTCH1, PDZK1IP1, ACADM, SESTD1, PCNX2, PSME1, APC, PSME2, LCAT, ALG5, ME1, TFCP2L1, MKNK1, CMTM4, SLC39A13, LUZP2, EMC6, GRN, USB1, NACC1, MBD4, RAB27A, SLC35H1, ZMIZ2, FMO1, TARBP1, PEX6, BSG, MCM3AP, SLC52A1, ATM, PINLYP, HIPK2, HYAL1, RER1, DAPL1, RSU1, HERC6, SMARCAD1, DNAAF9, CD58, SELENON, STPG1, CABIN1, PTPN4, PCCA, ZNF219, AP1G2, SCUBE2, TECR, KYNU, GLUL, MRRF, IFT43, IBTK, DBI, DNAJC13, ITGB4, SLF2, DTX3L, ANGEL2, TBCK, STK11, ZCCHC10, PGS1, AOPEP, CERS3, ARHGEF3, NMI, GPX4, SAA1, VPS13B, GJB2, SHROOM2, ENGASE, RIGI, KANSL3, CXXC1, AP5Z1, MFHAS1, EXOC1, TNPO1, NR2C1, RBBP8, LCLAT1, HDAC7, KRT6B, LTB4R, GSTA4, PLXNB1, STON2, TKT, SREBF1, IRAK4, MIEN1, ABHD18, ZNF428, DDX50, MCUB, TUBGCP2, KRT6A, NDUFC2, S100A8, SLC39A6, PALLD, NLRX1, MRPS2, PTK7, PIK3R1, SETD4, STXBP2, S100A9, TMEM79, MED16, FSAF1, GAPDH, LMF2, CPE, CHMP1A, TOPBP1, PUDP, NSUN5, KAZN, CTSC, ARG2, SHISA5, CLMB, IL4R, NUDCD3, ICE2, TRIM59, CEP164, DMAC2, AKR1A1, ANKRD36B, ZFAND2A, SLC18B1, DPYSL2, TSPO, LAD1, IMPA2, PCLAF, FARSB, ST14, SSX2IP, MOXD1, GJB6, ANGPTL4, RABAC1, C1orf122, LPGAT1, PARP8, SNX13, NIBAN2, APBB2, SLC7A8, METTL15, MPDU1, SPOUT1, WWOX, KCNJ15, MBD3, ACP3, CAPNS1, NCKAP5L, KIAA0586, HEXD, ZNF598, DDX60, C1R, GGCT, PAFAH1B3, PPARGC1B, MTCL1, KRT6C, C12orf75, KATNB1, FAM234A, TMEM94, AP3D1, MRPL51, DENND2B, RUVBL2, SHKBP1, NSD1, ZSCAN31, CSTF3, ARHGEF16, TNFSF10, COMTD1, YKT6, TDRD3, CANT1, KRT16, EPHB4, CDC42EP1, CACNA2D3, MTAP, C1S, SDCCAG8, PDPR, ZDHHC12, MED23, USP28, STAT2, SLC24A3, TMEM250, FRMD4B, USF1, CTSA, NBPF12, RAPGEF5, MLX, KIRREL1, PPP1CA, S100A6, C1QTNF1, CKMT1B, DYNC2H1, SLC9A9, EXOC3, GPT2, SMC6, FAM110A, MOB3B, MSMO1, DLAT, AKR1B10, CLTCL1, CDC25B, FBXO9, ACAA1, HOMER3, RETREG3, TSTD1, SLC75A1, PMS2, FKBP5, SLC7A5, MRPL28, TMEM164, R3HDM1, SRD5A1, BRCA1, RHOD, KLHL2, TYMP, ALDH7A1, PTGR1, GLT8D1, CLSTN1, NNT, CCNG2, CCM2, TXNDC17, DAB2IP, TMEM98, AMBRA1, RAPGEF4, ASL, TAPBPL, FSCN1, NRP2, SEC61A1, GPX8, TMCC1, MGAT4B, LYPLA2, GSDMD, MRPS7, C19orf25, NDUFB10, TTC12, EPC2, ZKSCAN1, C1RL, ZMYND8, WDR33, PARP14, PARP9, H2BC5, COQ4, SLC7A1, AGTRAP, VAV3, FAM3A, COPS7B, MRPL12, SRSF6, H1-2, TRIM22, TRPS1, CADPS2, TPRG1, TMEM160, RNF152, ATP8B1, ALDH4A1, DBNL, UQCR10, NT5C, MRPL1, FAAP20, ANKRD26, AP1B1, IRAK3, ZNF518A, PLTP, CTSB, HSPH1, SAMM50, OCIAD2, ENOSF1, DELE1, CKMT1A, PML, ADAR, MICALL1, GOLIM4, CCND3, RAD9A, MX1, SMIM14, LDHB, APAF1, MAP2K6, SPRR2A, DDT, METTL8, NDUFAF8, ZNF33A, SMAD1, PTPMT1, CARD10, CARD9, MXD4, SSH3, EPB41L1, MRTFB, FAM114A1, STOX2, BRD8, GCNT1, ESYT1, LTF, SIPA1L2, SLC35D1, SDK2, CACNB4, KANK1, PTPN23, HACD1, IRX4, IRF2BPL, ATE1, PHGDH, TUSC3, PLEKHG3, THBS2, IDH2, MAP3K12, DOCK10, RABGAP1, KCTD1, GALNT1, BMP7, CORO1B, PSAT1, TMEM208, COG6, H2AC6, LY6E, PYCARD, MTIF3, CROT, SLC47A2, CLIC4, ARF3, PYGB, FABP7, DENND1B, KREMEN2, EPSTI1, IFITM3, IGSF3, COPB2, CALCOCO2, LRRK1, SLF1, RAB3GAP2, ECHDC1, SLC35D4, PLD1, CRLS1, TMSB10, ALDH16A1, BLOC1S1, FRK, PLSCR4, C16orf95, CDC14A, KIAA0319L, OAS2, RABL6, NSUN3, DDIT4, SLC1A5, RREB1, PARP12, VAPB, TENM2, SPG7, FBXL6, YIF1A, HSBP1, EPHA4, GOT1, H2BC15, ABCC5, PIGX, GRK2, TTLL12, FDXR, S100A7, LRP5, NAPRT, BAX, PRAG1, KLHDC3, CST3, DNAAF2, BLOC1S4, TRAF7, POLR3B, YEATS2, DGKZ, SARS2, DDHD1, AFAP1, RIN2, MED25, U2AF1L4, PIK3R2, TBC1D14, SERPINE2, TGFBR1, COL4A6, MSRB1, MT1E, IDH1, CLEC7A, HR, LTBP1, DISC1, SLC6A1, AGRN, XKR6, FAAH, SERPINB4, NCOA3, ARHGEF1, SYTL1, UCK2, LRIG1, KDM2B, SKA2, HADH, DOCK6, INTS1, CGAS, SULF2, FBLN1, ZBTB16, ANAPC5, WDR91, RFX1, RCOR3, MCRIP2, ZDHHC17, HRH2, RAB7B, TMEM39B, DPY19L4, SCARB2, LRP10, LYPLA1, STAT1, FAM110C, GLMN, PSD4, CLCA2, EPHB6, FAXDC2, EXOC7, KLC1, LTB4R2, VSNL1, GIGYF2, HGSNAT, CFAP251, MTX2, PHPT1, DGLUCY, RARS1, GTF2I, EIF4EBP1, FBXL5, SIRT7, XAF1, RAD54L2, SERPINB13, HAUS6, POLG2, GNB1L, NAV2, TBCB, NUDT22, RC3H2, FANCL, SERINC2, ALDH3A1, MCTP2, PBX1, CINP, UROD, CNP, WNT5A, AASS

Column: 41419_2021_3724_MOESM8_ESM.xlsx-EpD_Basal2_CtrlPsor_DEG_SigDown-Unnamed_0
Caption: chart in (Fig. 3D) and all differential expression data was listed in (SI Table **4**)  Supplementary table 4
Genes (65): PDLIM4, C3orf52, ITM2A, SORT1, TPPP3, ALCAM, IGF2BP2, ATP13A5, SRSF12, IGFBP5, GPR12, GPAT3, APOE, COBL, TG, SAMD4A, ANKRD33B, ANXA8L1, TGFBI, CRY2, KRT77, ANKRD22, CLDN1, UPP2, TRIM2, SOX5, CGNL1, ANXA3, RERG, SERPINB2, INHBB, SLC60A1, LAMC2, PAMR1, WFDC3, SLC25A4, CFTR, CACNA1C, KRT15, SERPINB7, ADAMTS17, MARCHF3, PDGFC, ABI3BP, POSTN, STXBP6, SNCA, EFEMP1, SLIT2, FOXC1, TCN1, CEACAM6, MYEOV, EPB41L4B, BARX2, LGALS3, SCEL, HSD11B2, CCL27, FZD7, ATP6V1C2, CRIP1, CDA, SCNN1B, MT1G

Column: 41419_2021_3724_MOESM8_ESM.xlsx-EpD_Basal2_CtrlPsor_DEG_SigUpGe-Unnamed_0
Caption: chart in (Fig. 3D) and all differential expression data was listed in (SI Table **4**)  Supplementary table 4
Genes (1113): PSME3IP1, HMGCR, GART, ARHGAP1, GLUL, RAD51C, SMARCA5, INTS4, MARK1, NAA38, SLC25A13, FAM110C, SLC47A2, PLAU, DDX60, SKA2, POLE, FBXL18, CEP135, CLMB, CTSB, TNIP2, PSD4, MTLN, TKT, METTL8, WNT5A, ZNF765, TM7SF3, INTS8, TOMM40, C1RL, RESF1, ARG2, MTF1, NRP2, CATSPERB, EHHADH, IMPA2, RAPGEF5, KRT16, GIPC2, CDCA8, EPAS1, HMMR, PPP6R2, SNRPD1, PHLDB3, EHF, EXOC2, GPR137C, CEMIP, DARS2, IL12RB2, APAF1, PHC2, KSR1, RAB31, TEAD4, VCPIP1, ZNHIT6, RTTN, ARHGEF3, TCF7, SLC45A4, MED25, MSRA, TRAF3, ACLY, NOPCHAP1, INSIG1, ITGAE, PCBD2, RECQL, KYNU, NME1, ATP10D, RSU1, CSTA, CENPA, LTB4R, FLVCR1, NPC1, HSPH1, ANLN, TIMP1, OSMR, ENOSF1, TRIT1, ZC3HAV1, GTF3C6, USP43, GGCX, HDAC1, ACOT13, TPM4, POGLUT1, MBD4, RALGAPA2, ADCY3, TIMCC, SERPINB4, CENPX, NPM3, LAMB1, CNP, MRTO4, SLC18B1, OPA3, PLEKHH3, LSM7, RASSF3, LMF2, CLSPN, CTH, GFPT2, WNT3, SECISBP2, RPL22L1, MPHOSPH6, IRF7, YKT6, SERPINB1, EDARADD, SQLE, MRPL12, S100A9, OVOL1, IL1R2, MCUB, ADAMTS4, MIB2, FANCL, ACOT7, TNFRSF21, UBE2C, FOXP2, KRT17, RIN1, SMAD1, WDR11, CAMSAP1, CGAS, ATG5, C2orf42, AURKAIP1, NMU, CEP164, LYPLA1, RRM2, FAT1, DEPDC1B, NKRF, SELENOI, STAT2, AP3D1, PTK7, GSTO1, ZNF823, MINDY2, THAP9, PLAT, EML6, POLD2, ANAPC4, COLGALT1, CBR3, KLHL25, TBPL1, SERINC2, ABCC3, PTRH2, TXNDC17, SLC22A3, NETO2, PFDN6, S100A8, RIGI, BCR, CHCHD1, S100A6, SPIRE2, TRAPPC9, UPF3A, CTSC, COPS7B, SYNJ1, PCNT, SOCS1, ZHX3, SMPD4, SCO1, ZNF251, SLC16A10, PIGX, SHFL, CTR9, CC2D2A, CASP8AP2, SOD2, DIAPH3, CDK10, KLHL2, CXXC1, DENND1B, CENPW, LPIN3, TYMP, SPRR2A, CHST11, LRRC23, RND3, C19orf53, ECRG4, EPB41L1, TBCD, TMEM39B, RAB26, RPA1, TUBGCP6, SURF4, PDCD5, CACNA2D3, DNAJC13, FANCM, CASP7, TC2N, TULP2, TFRC, PIGA, ITPA, CCDC150, MSMO1, NELFB, SLC16A13, DENND2B, AGAP1, S100PBP, NAT9, LY6D, IL4R, DOCK10, MYLIP, ETHE1, ZBTB16, ERG, HLA-DRA, CKMT1A, HMGCS1, FXYD5, KLF11, CDK2AP2, TXNDC11, ALDH7A1, LARS2, MOB3B, NUP205, CDC20, PTTG1, PPIH, CKAP2, NCOA7, TRMT1, DTYMK, NPL, CCNE2, WNT16, KITLG, SLC35B1, HMGB3, GFUS, EIF2AK2, SMOX, BRCA1, VRK2, PUM3, PMM2, S100A2, NIPAL2, HYAL1, EPB41L4A, ANKRD13D, HAPSTR1, MVB12B, PLK2, NDC1, GPR157, MTHFD1L, CHLSN, BCAT2, NFIA, CEP85, RAB11FIP1, MAFB, KRT6C, KIF18A, AARS1, PRICKLE3, HAUS2, SRM, PRKCD, PNP, DNHD1, WDR76, TUBG2, SACK1D, HSPBP1, RGS14, YEATS2, HSPA6, TTC39B, LSM2, E2F3, SCLT1, JOSD1, TXNRD1, NUF2, ACER3, CCSAP, SNRNP35, PHAF1, IFITM1, DHDDS, NOC2L, TNFSF10, PUDP, RAPGEF4, ZUP1, ALDOA, FBXO34, TCP1, LINS1, PCLAF, STOX2, PLEKHA4, CLCA2, MAPKAPK3, PPARGC1B, KIAA2013, SPINK5, SACK1F, CENPK, KLHL8, BNC2, SYP, YARS1, SLC43A3, HYPK, UHRF1, CCNYL1, IRAK2, EEFSEC, TACC3, ELMOD3, SLIRP, IFI27, TIMM10, MRPL18, TLN2, PHACTR1, PARP9, HOXA9, CHEK2, THBS2, MTX2, IFITM3, ACER2, TMSB10, DGLUCY, STAT1, HMCES, H2AX, RNF168, MELK, SAT1, MCTP2, CAMKMT, NOL8, TP63, DAZAP1, PDCD11, ELOVL5, CENPE, CTNNA3, FRMD4B, CSKMT, CENPF, LRRC28, SNX5, PYROXD1, SMS, UGDH, SNRPA, SETD4, IBA57, PLTP, HEXD, CDC25C, NUDCD3, TSPAN5, ABHD17C, CDC42EP3, ACAT2, SLC8B1, EIF4EBP1, MRPS27, NUP214, KCND3, SAA1, PIK3R4, TIMM50, NCAPG2, RGS16, PSME2, MRPL52, HOMER1, AFAP1L2, SLC10A1, COPE, HPS5, CCDC77, LGALS3BP, HRH2, EHBP1L1, KATNA1, SHROOM2, MAD2L1, RBBP8, RIPK1, TSEN34, PTBP2, TUSC3, HK2, COMMD4, LAD1, PI3, FAR1, CNNM4, CIMAP1B, WWOX, MRPL17, ID2, ZNF680, QTRT1, ILKAP, RPA3, MOV10, ABCC5, HM13, CNOT12, DPYSL2, TPX2, BLMH, REV1, KIF20B, BMERB1, ST14, DDIT3, FMNL2, IFI6, TIMM8B, GBP2, BMP7, TTF2, IL20, RASD1, SDK1, SHISA5, SUFU, AXIN1, RFC2, PCBP3, FRK, NVL, FBXL12, SFXN5, CDCA2, ATP5MF, PPP1R15A, PHGDH, HMGXB3, ANKRD37, NLGN4Y, AP5Z1, FLOT2, IGSF9, FARSB, CFLAR, C2, IDI1, PCNA, PPFIA3, AKAP6, FKRP, CARHSP1, BAIAP2, TOPBP1, MAGOHB, CADM1, MYO1F, TMPO, MID1IP1, RAB38, STAM, TTF1, MBD3, RNGTT, BICDL1, GALNT18, BRCA2, CHODL, SP100, FBXL19, PNPT1, SYK, ZNRF3, ZNF846, RAP1GAP2, ECT2, RBL1, MOXD1, DENND1A, DMAC2, KNL1, DESI1, ZNF586, PRAG1, STXBP1, ESYT1, XPO4, RPL9, DPYD, HSPA1L, ANAPC1, ZC3H3, EDEM1, XAF1, PPP1R21, FAM89A, PSMB9, TRPM4, SLC24A3, RNF122, RANBP1, AURKB, CEP152, GCDH, USP28, NOSIP, OSBPL11, MASTL, MTRR, ZNF362, CLOCK, SP1, DNMT1, MOB3A, VRK1, ACTR3B, USPL1, SRSF7, SPRR2E, COQ8B, ZSCAN31, KIF11, NT5C, TRIM25, PDE8A, H2BC5, MMS22L, DCD, SLC25A37, SGPP2, CACNB4, PRR3, TYMS, HLA-DRB1, AGPAT5, R3HCC1L, CDKN1C, AP3M1, CIAO1, CFAP45, TECR, NOP56, ZC3H8, SERPINE1, BRIP1, IRAK3, KRTDAP, PFKFB2, COL27A1, STARD5, CSRNP2, IFI44L, PUS7, UCK2, PRRC2A, HSPE1, SURF2, LAMP3, SCO2, PMS2, CSTF3, BRD8, EFHD2, CASP1, CHD7, CHAF1A, FAM174C, TCTN3, HES5, PPAN, ELK3, DDX60L, KLF7, GUSB, CD47, DYNC2H1, SBNO2, PRKCQ, COMTD1, ZMYM1, ATAD2, NCAPG, WDR45, TCEAL9, LTBP1, THSD4, C12orf75, IFITM2, IBTK, THBD, UBP1, TGFBR1, GRB10, RMND5B, GLB1, TMEM117, HELLS, PNKP, PRC1, AASS, NDEL1, SLC7A8, RCC1, TMC8, SLC7A1, BOLA3, TIMM44, SERPINB3, CLK1, C1S, KIF22, SMC6, GSTA4, MTHFD2, GRAMD4, ATG2A, RANGAP1, CCNB1, TNS1, SNX8, DBF4, KLK10, CDKN3, FOXRED1, KPNA2, CCDC66, MFSD12, HSP90AA1, SEMA4D, ELOVL6, ARHGEF4, TENM2, HAS3, HADH, H2BC21, TMEM45A, DDX39A, S100A13, TRERF1, INVS, IGFBP4, SLX4IP, SNRNP40, H2AC6, MKNK1, UBE3D, SPINK4, IRAK4, NCAPD3, MRPS34, LRP8, TAP1, PTDSS1, LIPG, NMI, PHRF1, RCCD1, PGD, BCL11A, EXTL3, CLEC7A, PIGU, GNB5, PRMT3, MAN1C1, MRTFB, SMIM14, NUDT5, TBL1X, AFMID, CCM2, POLG2, MAPK14, C1R, IFI27L2, ALOX15B, KCTD5, H2BC15, PMS1, ANGPTL4, PRIM2, MGST2, PKD1, SRBD1, CDHR1, IDH1, LRSAM1, SH3RF3, TRMT112, IFT122, TOP2A, PARPBP, CORO1B, TMEM164, CALB1, ABCC1, TUBA1B, ZNF296, DBI, SRGAP2, LMNB1, KIF14, FANCA, SLC39A13, BORCS5, CDC42SE1, DLGAP5, RASGEF1B, ATP10B, ATP8B1, PDZK1IP1, KRT6A, MCM9, IL36G, RUVBL2, DDX50, FGFR2, TMEM161B, BAMBI, NLRC5, DOCK4, FOXN2, SSH1, PDIA4, ZSWIM4, NABP1, SLC2A1, RPS6KA2, SMC1A, SNRPG, UQCC2, IFI16, IDE, MPDU1, PHLDA2, CBX3, SEMA4B, CKS2, ACSS2, SREBF2, PGM2, VAV2, PC, NNMT, CLSTN3, CEP192, CUL9, TMEM41B, SETX, CATSPERG, CTPS1, MAP3K14, CROT, CERS3, KIFC1, ASCC1, GBP1, VARS1, SLC20A1, SNX30, JPT1, ST6GAL1, PTGES3, RASSF1, CIAO2A, LUZP2, TVP23B, POU3F1, TANGO6, HGS, MREG, PLGRKT, INTS9, KNTC1, H2AC25, AKR1B10, A2ML1, SEC23A, FPGS, GOT1, LTBP4, NIN, MANF, ATIC, CIT, PWWP3A, SEMA4C, SDK2, MFGE8, ABCA7, PPP1R10, PTGR1, APTX, PPP1CA, HMCN1, DNAJC5, FBF1, JDP2, DDHD1, CA2, TUBGCP3, TENM3, MRPL4, LTF, H1-2, RUVBL1, ISG15, ADIPOR2, MAPKAP1, NEDD4, ESCO2, GGT1, GOLGA8A, PPM1N, NUP160, HSPA1B, CKAP5, BIRC5, TRAPPC1, MXD1, UGGT2, FDPS, TAF1B, GLMN, OXNAD1, DNA2, SLC22A23, NMRK1, PPM1G, H2BC18, HDAC4, SNRPF, CYP7B1, HERC6, SHQ1, ITGB1BP1, AKR1A1, ADAR, GTPBP1, KDM2B, SLC23A2, PYCARD, ZFAND2A, LYN, UTP6, BLTP2, ERO1A, AFG1L, USP48, JAK2, MFSD11, CXCL3, ZFHX3, PTPN4, CDC25B, SLC38A9, NEDD1, CLEC2B, SAMD1, PPARD, KIF18B, MTCL1, FAM110A, H2BC11, SLC7A5, CHORDC1, BSG, HSPD1, GARS1, FDFT1, ANKLE2, DDIT4, CLTCL1, SPATS2L, TNF, RNF34, SETD1A, RNF41, ITFG2, ID1, PARP8, MAP1B, STIL, DVL2, EPSTI1, SOAT1, PTPN6, LRRK1, GTF2F1, TTL, PARP14, SMYD2, NCBP2AS2, AOPEP, FASN, LIN52, ME2, TRMT11, TSC22D4, CENPP, IRF9, CASP10, MLC1, CEPT1, UBE2T, CABIN1, SREBF1, MAT2A, NDUFAF8, WHR1, STK39, ZNF490, SCD, DDX11, PLAUR, PRSS22, TIPIN, EIF4A3, LDLR, CDCA7, ERN1, MYO1B, PLSCR1, CPA6, ALDH3A1, AVEN, CSNK1G2, TRIM69, METTL16, SLC4A7, UBE2Q2, C4orf33, FEM1C, RELL1, CCDC25, MFHAS1, NUDT1, EIF2B3, ABCC4, RNF216, PHF7, MARS1, ZNF714, PCNX2, KIF2C, RPL3L, DNAJA1, TCOF1, MYO5A, CAPRIN2, GPHRB, PTPRZ1, PSMC3, OGFR, CHEK1, SLC35D4, DDX27, DPP6, VMP1, PIDD1, LGALS7B, POR, KCNQ5, ZNF827, NT5C3A, KCNK6, CST3, CASP8, MX1, RDH11, ZNF34, TOM1L1, PPIB, ATP9B, LARGE2, PTPRG, PRPF4, NUDC, ARHGAP23, CDC6, SEPHS2, L2HGDH, RREB1, CCL20, CDC37, CCDC88C, NXF1, PDP1, SLC25A28, NCAPD2, ABRACL, TXN, PYGL, UXS1, RPL26L1, STK11, HELZ2, NUP210L, SSX2IP, SEPHS1, HSPA1A, NHERF1, BAX, TENM4, IFI44, MYCBP2, LIN54, PALLD, DNAJA4, RAB27B, ACACA, FABP5, MCM3, PPIL3, SUB1, MTMR4, KIFBP, BCAS2, RRAS, MAP3K11, METTL26, CDC42EP1, TNFRSF10D, TLN1, TRIM22, DNAJA3, HBEGF, BAHCC1, PHF14, DEF6, LETM1, AHCY, TENT5C, FLAD1, ASPM, LIAS, PITPNC1, POLQ, CCDC137, RRBP1, SCAI, ZNF236, CACYBP, CDK1, NOP10, ROBO2, ANKS1A, ODF2, GYS1, AKR1C2, SRSF3, FANCI, HIPK2, CYBA, CD74, UAP1, MED29, SBSN, SERPINB13, ZWINT, GBP3, RFTN2, CBLC, MICALL1, SLC16A1, C21orf58, PKNOX1, S100A7, CNTLN, RILPL2

Column: 41419_2021_3724_MOESM8_ESM.xlsx-EpD_Basal3_CtrlPsor_DEG_SigDown-Unnamed_0
Caption: chart in (Fig. 3D) and all differential expression data was listed in (SI Table **4**)  Supplementary table 4
Genes (226): SDCBP2, POSTN, CBX6, ZSCAN18, TTLL10, ICA1, CRY1, PXDC1, SLCO3A1, FOSB, SLC35F2, NR4A3, PTGER4, KLHL24, TIAM1, TCEAL3, BASP1, LRRFIP2, TGFBI, NOCT, PAMR1, TIPARP, LGALSL, BGN, EEF1A1, KLF10, NTRK2, GATM, LDAF1, MLF1, PMP22, GPAT3, LSMEM1, ATF3, ARL4A, NFATC1, CD55, CEP85L, DNAJB9, NR1D1, TES, PDE4B, TRPV4, ZNF677, CCND1, COXFA4L2, CCL2, TOB1, WNT7B, OSER1, MYADM, BMP2, CCL27, IRF2BP2, PDGFC, MT4, PELI2, SERPINB7, RLF, STX11, PHLDB2, TNNT1, COL6A2, NR4A2, MAP4K5, FHL1, RPS6KA3, TRPV3, EGR2, NNMT, SLMAP, CRY2, BIRC3, GABARAPL1, RETREG1, ITM2A, LHFPL6, TRAPPC6A, MAFK, ZFP36L2, SERPINB2, SELENOM, BMAL1, IRF1, NFKB1, UBR4, LAMC2, IGF2BP2, CHIC2, DENND4A, MARCKSL1, GABPB1, TXNIP, PKIB, ZBTB10, KDM6B, SLC9C1, CAV1, CSRNP1, FHOD3, SAMD4A, KRT31, PLEKHF1, HLA-DQB1, ADAMTS17, SPON2, RORA, ARID5B, RNF24, IGFBP5, CYSTM1, NFKBIA, BACH2, ADAMTS1, CREBRF, ARRDC4, MAP2K3, TNFAIP3, TMEM108, TNFRSF18, ERRFI1, PRKCB, NR4A1, CRIP1, ANKRD33B, PANX1, PMEPA1, TNFRSF12A, HCAR3, ZFP36, ASAP2, TUBA1A, MET, CTNNAL1, BDKRB1, UST, ETFDH, ZEB1, CAV2, GEM, ATP2B4, STXBP6, RB1CC1, WFDC5, NRIP1, EFEMP1, EFNB2, RPLP1, ARFGAP3, ALCAM, EDIL3, HBP1, CPEB2, CIRBP, HIVEP2, KCNG2, FYN, TAF7, RHOC, TUBB2A, PPP1R14C, CDKN1A, SLC10A6, HCAR2, ABTB2, PNRC1, COBL, BTG2, HLA-E, LGALS3, NFKB2, MAP3K8, TRMT9B, SLIT2, MMP28, MAFF, WFDC2, SNRPN, PHYHIP, CLEC2A, DST, ZBTB21, BBC3, APOE, CCN1, GPNMB, RIPK2, NTF3, MAPKBP1, FOSL1, SRSF12, TLE4, HYI, KRT15, GNG12, SLC25A4, SNCA, RNF103, TBC1D15, FRAS1, ADRB2, FAM107B, TRIB1, BTG1, ANKRD22, SOX5, NFKBIE, NBPF14, CCSER1, C3orf52, GADD45A, ETS1, CYBRD1, ARL4C, NEDD4L, RNF144B, PTP4A1, AREG, C1orf116, CRYAB, CTSF, ANKDD1A, BCAS4, PTGS2, CLDN1, PARD6B

Column: 41419_2021_3724_MOESM8_ESM.xlsx-EpD_Corneum_CtrlPsor_DEG_SigUpG-Unnamed_0
Caption: chart in (Fig. 3D) and all differential expression data was listed in (SI Table **4**)  Supplementary table 4
Genes (65): CTSC, SHFL, S100A7, IFI27, RDH11, IRF7, PRICKLE2, GJB6, STAT1, S100A8, TPD52L1, PLSCR1, DUOX1, PID1, DCD, ADGRL2, S100A7A, GJB2, ANKRD35, KYNU, DDX60, TRIM22, KRT16, SLC23A2, TYMP, C1R, FBXO38, S100A9, SORCS2, AKR1B10, IFI6, GCNT1, KRT6B, SERPINB4, SERPINB13, KRT6A, KRT8, CRABP2, CLEC7A, ALDH3B2, IFI44L, SLC7A8, PALLD, CD36, FABP5, IFI44, H2BC5, SCD, RASD1, KRT6C, MX1, SPRR2A, SLC35D4, SERPINB3, TRPS1, ATP10B, HYAL1, NBEAL2, GPR15LG, HFM1, ANGPTL4, XAF1, SACK1D, HERC6, IFITM3

Column: 41419_2021_3724_MOESM8_ESM.xlsx-EpD_Foli_CtrlPsor_DEG_SigDownGe-Unnamed_0
Caption: chart in (Fig. 3D) and all differential expression data was listed in (SI Table **4**)  Supplementary table 4
Genes (185): ZNF185, ADTRP, TADA1, CPE, BARX2, PPP2R3A, ADARB1, SDK1, TPM1, TCF12, TP63, PAMR1, HFM1, OPHN1, TTL, C1orf21, IL17RE, LGALS1, SDC1, ABI3BP, SEC22A, HGSNAT, CXCL14, NELL2, KLHL22, ZBTB44, GULP1, NTRK2, ELAVL2, DDB1, CNTN4, HR, THRB, PYGL, CMYA5, TMX4, S100A3, RDX, MAF, NBPF1, SSNA1, SASH1, MID1, GATA3, SMAD5, DSG2, SLC1A6, ANK3, FBXL4, EFNA5, CDH12, CTNND2, FHL1, MFSD6, DACH1, PALM, FBXL2, BLTP1, SETBP1, FAM13A, SLC27A6, S100A2, ST6GALNAC2, ABLIM1, PCSK5, PALMD, SVIL, SAMD5, DEGS1, BAP1, PIK3C2G, SLC44A1, CROCC, ATP8A2, RAPGEF5, TMPRSS13, RGMA, TENM4, ARB2A, PALLD, SHTN1, PLCH2, KCNK7, CACNA2D1, DYNC2H1, SMPDL3A, SLC2A9, PHKA2, TCF4, POU3F1, WDFY3, PLEKHG1, VWA2, COL27A1, LGR4, LHX2, TENM2, PARD3B, BMP1, GAS1, PBRM1, LGALS7, SPG7, ENOSF1, KATNBL1, KLHL29, ADGRB1, PLXNA2, ZNF664, CSPG4, RBBP8, TOP2B, STK39, PELI2, BNC2, GPC1, ISM1, SMARCA2, RERG, TRPM7, COL4A5, OARD1, SULF2, TMEM164, ANKRD36B, TIMP3, KALRN, ZRANB2, PKP1, TCTN3, CERS6, FLNB, RICTOR, LDLRAD3, DMD, TBX1, PXMP2, NIBAN1, PTPN14, CBLN2, FAM167A, LYPD6, SCFD2, CRIP2, RNF170, GALNT11, APOC1, ADGRL3, CALD1, PHGDH, IL34, ATRN, CDH13, SLC12A2, PDZRN3, CERS4, RXRA, EPHB6, ALDH3A2, LRIG3, MTSS1, KRT5, IFT122, PLXDC2, NPL, AK4, MAP3K1, NREP, PLEC, SCRIB, NFIB, CTDSPL, PDLIM7, RYR3, CPLANE1, NCK2, ZNF292, GJA1, PARM1, SFRP1, HOXC13, APOE, IL33, TMEM43, TTC3

Column: 41419_2021_3724_MOESM8_ESM.xlsx-EpD_Foli_CtrlPsor_DEG_SigUpGene-Unnamed_0
Caption: chart in (Fig. 3D) and all differential expression data was listed in (SI Table **4**)  Supplementary table 4
Genes (934): BLCAP, SOAT1, NANS, RPS12, BAG3, SUSD6, HBP1, CDA, SLC25A23, DR1, RMDN3, SBDS, RPL30, HLA-DRB5, RSF1, NAPG, ZDHHC2, TYMP, RNF44, DCAF11, YBX3, RPL27, NDUFAF4, LDHB, ZBTB43, TOR1AIP2, ERRFI1, SUGP2, ADIRF, CRK, BMP2, CKMT1B, PON2, TLE3, AQP3, EPS15L1, HES2, HLA-DRB1, PLEKHF2, LY6K, MAGED2, CFL1, CAMK2N1, CUL1, SIAH1, CIB1, KPNA3, SAP30, EXT1, RNF24, SERPINB2, DBI, LSS, PPP1R15A, BAG1, FAM110B, UBXN1, TNFAIP8, ID2, CDKN1A, IARS1, HAPSTR1, PRDX1, MGST3, SLC25A33, ATP6V0B, BCL3, POLR1F, PLK2, MUCL1, NFKBIA, RNH1, VAMP8, KIAA2013, GPR153, CCDC93, SLC60A1, NIPAL3, CCT3, TFRC, WNT11, HLA-DRA, GGH, KLHL21, PCNA, YWHAG, ZNF331, NDUFS2, SLC38A1, RAB10, MAP7D1, RASSF10, VCPKMT, MRM3, TBC1D2, MAST4, SLC25A5, CSE1L, ARL4D, RPL10A, NIPA2, GPCPD1, TNIP2, BMP6, SCNN1A, RFX2, PSMD4, NECTIN2, SAR1A, IFI27, ZNF394, GABARAPL2, AOC1, MIA, PNPLA8, ZNF57, ADAM9, UBC, MT1X, SPSB3, RHOV, ATG3, LCN2, MAPKAPK2, KLK8, ZNF593, PINK1, AP1AR, CXCL8, NNMT, GFOD1, LYPD3, PSMA3, RABAC1, IP6K2, ALKBH7, PITHD1, FOXC1, TUBA4B, VIPR1, AAMDC, C11orf96, PTMA, LLGL2, RUNX3, TBCC, PNRC1, ATP1B3, EFNA1, MEF2D, TCEAL9, EZR, EPHX1, CD83, APOO, CLTB, NPAS2, RALGAPA2, RAB11A, AKIRIN2, COX7A1, COX5A, HLA-DQA2, RPL9, MBP, EIF2B2, ST3GAL1, IFI44, SKIL, ZNF267, CYP51A1, OSTM1, NRIP1, SMAD7, NDUFS3, PAQR3, SDE2, CALML5, TPTEP2-CSNK1E, UBXN8, PELI1, OSER1, NKIRAS1, GPN3, GAREM1, TPRA1, STXBP1, CIMAP1B, RPL22L1, PPTC7, STK17B, NDUFS4, TRPV4, CD9, ARL10, PLEKHB2, CRTC2, MTDH, NEDD4L, DDX24, SREK1IP1, RIPK2, ATG2A, DDIT4L, NFKBID, STK16, PFKFB2, EPDR1, ORC2, NPM1, USP14, GALM, MED19, OGDH, RPS5, NOD2, TBX3, NBPF9, ABCC1, HLA-DQB1, IFITM3, GRHL3, RPL18A, SRSF2, RPS15A, FOSL2, BUD23, SIK3, NAF1, TIPARP, JARID2, SPTLC1, ZBTB7A, RPS23, IVNS1ABP, PLSCR1, LY6E, PMEPA1, RNF168, RHPN2, LRRC8A, RSBN1, CHCHD3, RORA, TPRG1, RNASEK, DDRGK1, PSMD6, MVB12A, BTG1, GUSB, SERTAD3, RGS10, BUB3, MXD1, SFN, PRDX4, SOX15, DNAJA1, REL, RPLP1, TAF1D, ETF1, TAF4B, HSD11B2, HLA-F, PIH1D1, HSP90AB1, WDR74, SUPT4H1, SLC2A1, ACTG1, LRRC8E, HSPE1, USP42, RPL3, SMIM13, SF3B5, CMIP, CSNK1G2, WEE1, EIF3K, RPS29, CDKN1B, ZCCHC14, COPS4, BDH2, NUMBL, PEBP1, XBP1, KRT23, HSP90AA1, RASD1, CDKN2B, BACE2, PRRX2, CHPT1, SOX4, ADM, HLA-B, RSPO1, CCT5, NDUFA11, CIBAR1, RPS4Y1, PTGES3, CIITA, DNER, TRAP1, MX1, FYN, GPRC5C, HLA-DPA1, KRT18, TPPP3, EIF4A2, GTF2B, EIF4A1, NOP16, CSNK1E, CCDC85B, TNFAIP3, NXT1, CCL20, EN1, MAP2K2, IFITM1, CMSS1, NDUFB3, HINFP, CCN2, PDZK1IP1, CD74, CLIP2, MPST, ID1, SNAPC1, GARS1, GFPT2, MAP2K1, RPL23A, ENPP2, HDGF, RAB25, CCT2, TNFRSF12A, PDE6D, UQCRH, POLB, CD81, ING1, WDR46, CHST15, USP53, PMAIP1, TACSTD2, ARL4A, WDR47, SNCA, RNF114, HLA-DMB, SAA1, RPL36AL, ACO2, EIF1, MT-CO1, CDK6, RPL18, FRG1, KRT19, TEAD1, PIM1, KRTDAP, AAK1, MAPRE2, RRP12, TRNP1, PCDH19, THAP4, ZFAND2A, GRHPR, MTPN, PFDN2, SERTAD2, NINJ1, PHLPP1, ANXA1, CACHD1, PSMB8, EPS8L1, PRDX3, HOXC10, CKB, MRTFA, SBNO1, ENY2, SLC4A11, PLEKHF1, UAP1L1, NDUFA12, ELF3, RPS28, BTG3, ACBD3, CTIF, BCL2, HNRNPF, CYLD, SELENOK, SLPI, LY6D, FOSL1, SPRY1, NAMPT, SLC12A7, JMY, DDX10, TPST1, DNAJA4, ADRB2, RPL10, ESRRG, CDH11, FLRT2, MSX2, ZNFX1, GPHN, GLUD2, ZFAND5, ATOX1, IGF1R, SNIP1, KRT6B, TOB1, PFKP, FOXQ1, ATOSB, POP7, AVPI1, RAB5IF, MDH1, EPHX3, LGALS3, HLA-DPB1, NHS, EDAR, CHP1, RNF5, DLX2, RP9, UTP18, PLIN3, BMP4, SEPHS2, METRNL, RC3H1, SLC37A3, UBE2R2, NXN, XAF1, BCL9L, BCORL1, NR6A1, REX1BD, CDC42EP4, MRPS2, FCGRT, BLVRB, PC, FAM110C, SAPCD2, PDSS1, ATP6AP1, CORO1C, PGLYRP4, SLC16A2, BZW1, FRAT2, NOC2L, ARF6, NDST3, ETV3, ARF4, EEF1A2, ECHDC1, STK40, FTH1, SLC25A12, SLC24A3, SRPK1, NXF1, SOWAHC, ETHE1, ARL16, PPA1, RUSC1, P3H2, MRPL14, IRF9, MMP7, SLC25A25, UBE2M, ANKRD11, PKM, SERPINB1, POLR2H, SRPK2, PSME2, ARPC5L, TPT1, RPS16, LARP1, JUND, RAC1, SSR2, ZNF574, RSRC2, TMEM11, CLEC16A, PSMB6, AK2, UAP1, CLDN7, ITPRIP, KRT77, PGRMC1, AIP, KLF5, RPS2, ZDHHC18, UGDH, ASS1, ARHGAP30, HLA-E, PERP, HSF2, PIP4P1, WDR1, CFTR, H2AJ, CAMLG, SNRNP48, CEBPB, AAMP, VCPIP1, IL12RB2, EIF4A3, JADE3, SLC25A44, SBNO2, UBE2B, MB21D2, FSCN1, EMC3, LUC7L, BICD1, PIGA, MRPS6, TENT4B, ISG15, NDUFB1, SAT1, NFIL3, KIAA1671, NR3C2, SELENOM, TNFRSF10B, VDAC2, MAML2, TERF2IP, IDH3G, SUCLA2, RALGDS, FUNDC2, GMDS, RPS6KB1, CFAP161, SPSB1, CEL, TNIP1, UGCG, HES1, TGIF1, HLA-DQA1, OVOL2, EYA2, CTSA, AZGP1, SPINT1, ATXN1, EEF1D, EGFR, TNS4, B2M, QPCT, CCN3, AKR1C2, CXCL3, GPR157, GLS, EEIG1, CKMT1A, SOD2, EPOP, CYRIA, CLIC3, IL1R1, CDK14, AMD1, SDHA, CITED2, POLR1D, ZNF83, ILF2, RPS18, GDE1, ZNF165, MGLL, B3GNT2, GRPEL1, FAM89B, SPRED2, DUSP4, PRMT1, EMP2, TUBB4B, RPL37A, NCK1, FNIP2, ATF7IP2, CLDN4, CDKN2D, PROCR, CKS1B, GAPDH, POLR2F, SLC7A5, CCNT2, SPEN, MAFG, NAA25, TMPRSS4, MAFF, PHLDA2, EIF2S3, AKR1C3, CEBPD, SLC35A1, SAP130, HNRNPA2B1, RERE, NR4A3, HSPD1, RUNX1, HERPUD1, C19orf33, SMAD3, PAWR, ABLIM2, PNP, ABHD3, PTPN1, KDM6B, AVIL, AREG, HLA-DQB2, ADGRL1, FAM177A1, WNT5B, SDCBP, RNF144B, SINHCAF, GADD45A, IFITM2, SPIRE1, TCP1, RPS10, HLA-A, IRF6, CLEC11A, REXO2, YRDC, RBM7, HNRNPDL, NDUFB11, BBOX1, ALDH2, RAP2B, FUT2, NR4A2, SLC9A1, MANF, SNU13, ZC3H12A, COXFA4, FBRSL1, PHF23, PXK, RCC1, SLC11A2, COX4I1, PTS, ATP5F1B, C4orf46, NPIPB4, GSTK1, ENOPH1, PARD6B, LNX1, GSKIP, RPS11, GRK5, TRIM8, SLC19A2, AFMID, CACUL1, VMP1, PCSK7, PLAC9, DDX31, PDE7A, FZD10, HLA-DMA, RPAIN, RPL17, TIMM17A, C6orf15, RANBP1, PER2, ATP6V1G1, UBR1, MCTP2, RASSF5, RIMKLB, ARHGEF2, SIPA1L1, PRKD3, H2AC25, RSRP1, ATP6V0E1, TNFSF10, STMN1, FH, CD55, NFKBIE, ANXA5, COX6C, ZNHIT1, CCT8, VASP, DRAP1, GRM7, RND3, NAPA, LAPTM4A, CDC14B, DLX5, LATS2, CYCS, ACOT9, LBH, RBM8A, CALM2, ANP32E, CYSTM1, PIM3, HNRNPH3, PLAUR, GCH1, LRATD2, DNTTIP2, PDZD2, TRIR, CLK3, GART, NEU1, WBP2, PLAA, SLC3A2, ACYP1, MFSD2A, KYNU, YWHAH, TES, ZBTB21, RPS9, MYEOV, CBX4, COBL, MSN, AHSA1, KIF26B, BUD31, ANXA7, DUSP5, IFI6, GABARAPL1, MYC, RPS27, SEMA3C, IFI44L, PTGES, PGF, LDHA, IRX2, ZNF217, ZNF516, RAN, NUCLEOLIN, PRDX6, ANKRD27, PLPP2, ECRG4, MAP1LC3B2, GLUD1, RELT, CXXC1, VEGFA, MYL11, MID1IP1, ASAH1, AATF, SSR3, CDKL5, NIBAN2, HEXIM1, RAP1B, PPP2R2A, WDR45B, TSHZ3, DLX3, CCND3, PURA, JMJD6, NASP, CDKN1C, SGK1, RP2, PLBD1, ATP1B1, EPHA2, OXSR1, TMEM165, SARAF, WDR43, GHITM, TAF13, TUBB2A, NOTUM, PRKAR2A, MRPL52, CMC2, CKS2, SELENOS, RDH10, SERBP1, DDX5, STK38, UBB, NR1D1, B4GALNT3, TM4SF1, HLA-C, PPARGC1A, PRDM2, SLC8B1, UBE2G1, ZSWIM6, CALM1, SAP18, CSTA, TBPL1, TICAM1, TRPM4, MLXIP, CRABP2, CBR3, MTUS1, SLC38A2, EIF3J, S100P, MRPL34, H2AZ1, PSMB3, KPNA2, STK17A, NDUFB4, PUS10, TOP1, CCL28, RPL41, SPTY2D1, RPL27A, NOL7, AHDC1, B4GALT1, EIF4G3, GPRC5A, DYRK3, LPAR6, AHCYL2, COX7C, TMEM59, ELL, TRMT44, HAS1, EML2, KLF4, TSC22D3, FAU, PHLDB3, KLF12, EPB41L5, IER3, MAP1LC3B, TENT5B, UBE2A, MAP2K3, AOPEP, PHB1, DEFB1, RPS14, CNFN, F3, H3-3B, FXYD3, TRAF4, MT2A, WIPI1, ZNG1E, RPS3, KAZN, WNT2B, GSPT1
